Paper: PMC7874462
Gene lists read by software from the paper's tables and supplementary files (Rummagene). Names were converted to human gene symbols, whatever the organism studied; row order is not kept.

Column: 12920_2020_Article_838.nxml--Unnamed_0
Caption: 68 coding genes and two lincRNAs differentially expressed between early MI and controls (Table **2**)  Top MI-associated genes (68 protein-coding and 2 lincRNAs) at FDR < 0.1. Eight coding genes supported by p value and direction are in boldGene SymbolAPODaDUS1LAFF3IRF7IPO5SH3PXD2ABACH2PAX5PHF6FCRL2VEZTTRIM46IFI6RAD52BLKHLA-FIFI27HNRNPRZNF44FCER2FRS2HBG1PRKDCMS4A1FCRLAACADVLCCDC141HBG2SKILGPT2STRBPZNF445RASGRF1FIGNL1PRKXCLNKaDDX6DESI2NPDC1NXF1RNF113ARARSRHOBTB2UGGT1ISG15TIPARPKSR2ATP6V0D1FBXO11ZNF274MCOLN1DDX24PEX26TBC1D23WNT3RAB30ODF3BCDK2AP2CDKN2DSLC6A16MOAP1IRF4S100PBPGPR15DNAH7TCF20EIF2S3LPSMB6LINC00452bRP11-481 J2.2b
Genes (66): ACADVL AFF3 ATP6V0D1 BACH2 BLK CCDC141 CDK2AP2 CDKN2D CIMAP1B DDX24 DDX6 DESI2 DNAH7 DUS1L EIF2S3B FBXO11 FCER2 FCRL2 FCRLA FIGNL1 FRS2 GPR15 GPT2 HBG1 HBG2 HLA-F HNRNPR IFI27 IFI6 IPO5 IRF4 IRF7 ISG15 KSR2 MCOLN1 MOAP1 MS4A1 NPDC1 NXF1 PAX5 PEX26 PHF6 PRKDC PRKX PSMB6 RAB30 RAD52 RARS1 RASGRF1 RHOBTB2 RNF113A S100PBP SH3PXD2A SKIL SLC6A16 STRBP TBC1D23 TCF20 TIPARP TRIM46 UGGT1 VEZT WNT3 ZNF274 ZNF44 ZNF445
